Source: Rummagene, which extracts columns of genes from supplementary tables. Genes are given as human symbols even where the study used another organism, and not in the table's order.

Genes (10): C2, C3, C4A, C5, C6, C7, C9, CD1A, CD1C, CD1D
Column: fbioe-08-00770.nxml--ID
Caption: in a 5% increase in mean VAF from every muscle channel, are listed in **Table 3**  Table listing number of synergies in limbs of patientsR1R2R3R4R6R7R8R10R11C1C2C3C4C5C6C7C8C9

Paper: PMC7403486
